Paper: PMC7687891
Gene lists read by software from the paper's tables and supplementary files (Rummagene). Names were converted to human gene symbols, whatever the organism studied; row order is not kept.

Column: 41598_2020_Article_77485.nxml--Gene
Caption: In which, 65 circRNAs were upregulated (Table 3) and 55 circRNAs were downregulated (Table **4**)  Downregulation circRNACAP1ZCCHC11LYPLAL1ZNF124SFMBT2CCDC7EXOSC1SMC3SERGEFPRR5LNPATKDM5ACACNA1CKLRC4-KLRK1ELF1RASA3MNAT1PIAS1NMRAL1CCL3L3ERBB2RNF138ZNF564DBPLILRA1KIR2DL1GTF3C2DGKDARFGEF2PPIL2SETD2ARAP2SLC39A8PPA2ZNF131UBE2D2SGCDC6orf136HLA-DRB1MFSD4BSNX13TARPKMT2EERI1TBC1D31KIAA2026BNC2NIPSNAP3ABRWD3
Genes (49): ARAP2, ARFGEF2, BNC2, BRD10, BRWD3, C6orf136, CACNA1C, CAP1, CCDC7, CCL3L3, DBP, DGKD, ELF1, ERBB2, ERI1, EXOSC1, GTF3C2, HLA-DRB1, KDM5A, KIR2DL1, KLRC4-KLRK1, KMT2E, LILRA1, LYPLAL1, MNAT1, NIPSNAP3A, NMRAL1, NPAT, PIAS1, PPA2, PPIL2, PRR5L, RASA3, RNF138, SERGEF, SETD2, SFMBT2, SGCD, SLC39A8, SLC60A2, SMC3, SNX13, TARP, TBC1D31, TUT4, UBE2D2, ZBTB35, ZNF124, ZNF564
